Paper: PMC3701440
Source: Rummagene, which extracts columns of genes from supplementary tables. Genes are given as human symbols even where the study used another organism, and not in the table's order.

Column: nee-0119-0e21.nxml--Gene_symbol
Caption: rtPCR on 9 genes to assess the reliability of the gene array results. Table **1**  Comparison of uni and SHAM ratios derived from gene array and by rtPCR signalsC3CCL5TIMP1TIMP3MMP13VCAM1nephrincollagen 1collagen 3
Genes (7): C3, CCL5, MMP13, NPHS1, TIMP1, TIMP3, VCAM1
